Paper: PMC9490984
Source: Rummagene, which extracts columns of genes from supplementary tables. Genes are given as human symbols even where the study used another organism, and not in the table's order.

Column: 12929_2022_858_MOESM7_ESM.xlsx-MRF-GeneSymbol
Caption: to explore downstream pathways and identify potential protein binding partners of MRF (Additional file **7**)  Additional file 7: Table S2. HNRNPD bound to MRF, as detected by mass spectrometry
Genes (499): ABCF1 ABCF2 ACACA ACLY ACTB ACTG2 ADAR AGO1 AGO2 AHNAK AIFM1 AIMP1 AIMP2 ALB ALDOA ALG1 ANKRD17 ANKRD30A AP2B1 AP2M1 AP3S1 APOBEC3C ARGLU1 ARL6IP4 ASB3 ASCC3 ASPH ATAD3A ATP13A1 ATP2A2 ATP5F1A ATP5MJ BAG2 BCLAF1 BICC1 BLTP3A BRK1 CALD1 CAND1 CAPRIN1 CAV1 CAVIN1 CAVIN3 CCAR2 CCBE1 CCN2 CCT2 CCT3 CCT5 CCT7 CD109 CELF1 CIRBP CKAP4 CKAP5 COL11A1 COL12A1 COL14A1 COL16A1 COL1A1 COL1A2 COL3A1 COL5A1 COL5A2 COL6A1 COL6A2 COL6A3 COL8A1 CORO1C COX4I1 COX5A COXFA4 CPSF6 CPSF7 CPT1A CREB1 CRYAB CSDE1 CSNK1A1 CTNND1 DARS1 DAZAP1 DBT DCD DDOST DDX1 DDX17 DDX3Y DDX5 DECR2 DEK DHX30 DHX36 DHX9 DLST DNAJC21 DRG1 DTYMK DYNC1H1 EBF2 EDC3 EDIL3 EEF1A1 EEF1B2 EEF1D EEF1E1 EEF1G EIF2AK2 EIF2B3 EIF2B4 EIF2S2 EIF2S3 EIF3A EIF3B EIF3H EIF3I EIF3L EIF4A1 EIF4ENIF1 EIF4G1 EIF5AL1 EIF5B ELAVL1 EMC2 EMD ENAH ENO1 EPRS1 ERLIN1 ESYT2 EVPL F8 FAM120A FAM133B FHL2 FIP1L1 FLNA FMR1 FN1 FNDC3B FUBP1 FUBP3 FXR1 FXR2 G3BP1 G3BP2 GAPDH GEMIN4 GIGYF2 GLG1 GOLGA2 GTPBP2 H1-1 H1-10 H1-2 H1-4 H1-5 H2AC21 H2BC21 HADHA HBS1L HDGFL2 HDLBP HMGA1 HMGB1 HMGN2 HMGN4 HNRNPA0 HNRNPA1 HNRNPA2B1 HNRNPAB HNRNPD HNRNPH1 HNRNPK HNRNPL HNRNPLL HNRNPM HNRNPR HNRNPU HNRNPUL1 HNRNPUL2 HRNR HSD17B4 HSP90AB1 HSPA5 HSPA8 HSPB1 HSPD1 HSPG2 IARS1 IFI16 IFIT1 IFIT2 IFIT5 IGF2BP2 IGF2BP3 IKBIP ILF2 ILF3 IMPDH2 IQGAP1 JUN KARS1 KHDRBS1 KHSRP KIF2A KTN1 LACTB LARP1 LARS1 LDHA LDHB LEMD2 LETM1 LIMA1 LMNA LMO7 LMOD1 LOX LRPPRC LRRC59 LSM4 LTF LUC7L2 LUC7L3 LUZP1 MAP1A MAP1B MAP4 MAP4K4 MATR3 MBNL1 MBNL2 MCCC1 MCCC2 MICU1 MMAA MPO MTCL2 MTDH MTHFD1 MVP MYCBP2 MYH9 MYLK MYO9B NCKAP1 NDUFB10 NDUFB11 NDUFB7 NDUFS2 NEMF NEXN NFIC NFIX NMT1 NOC3L NONO NPM1 NSUN2 NTPCR NUCLEOLIN NUDT21 NUFIP2 NUP98 OLFM4 P4HA1 P4HA2 P4HB PA2G4 PABPC3 PARP1 PARP4 PATL1 PAXBP1 PC PCBP1 PCBP2 PCCA PCCB PCF11 PCOLCE PFKP PFN1 PGAM5 PHB1 PHB2 PIP5K1A PIP5K1C PKM PLEC PNO1 POLR1A PRKDC PRKRA PRPF40A PRPF8 PSIP1 PSPC1 PTBP1 PTBP2 PTBP3 PUF60 PUM1 PUM2 RAI14 RAN RARS1 RBFOX2 RBM14 RBM25 RBM3 RBM39 RBM4B RBMS1 RCN2 RDX RECQL RFC3 RPL10 RPL10A RPL11 RPL12 RPL13 RPL13A RPL14 RPL15 RPL17 RPL18 RPL18A RPL19 RPL22 RPL23 RPL23A RPL24 RPL26 RPL27 RPL28 RPL29 RPL3 RPL30 RPL31 RPL32 RPL34 RPL35 RPL35A RPL37A RPL4 RPL5 RPL6 RPL7 RPL7A RPL8 RPN1 RPN2 RPS10 RPS11 RPS13 RPS14 RPS15A RPS16 RPS17 RPS18 RPS19 RPS2 RPS20 RPS23 RPS24 RPS26 RPS27L RPS3 RPS3A RPS4X RPS4Y1 RPS5 RPS6 RPS7 RPS8 RPS9 RRBP1 RSRC2 RTCA RTCB RTRAF S100A6 S100A8 SEC22B SEC61A1 SEC62 SERBP1 SERF2 SERPINE2 SERPINF1 SERPINH1 SF1 SF3B3 SFN SFPQ SGPL1 SIX4 SKIC3 SLC25A1 SLC25A3 SLC25A5 SLC25A6 SLC39A7 SLIRP SND1 SNRNP70 SNRPA SPATS2 SPATS2L SQOR SREK1 SRP14 SRP9 SRPRA SRPRB SRRM1 SRRM2 SRSF1 SRSF11 SRSF3 SRSF6 SRSF7 SRSF8 SSB SSBP1 SSR3 STAU1 STAU2 STRAP STT3A STT3B SUB1 SUPT16H SURF4 SYNCRIP TAF15 TARBP2 TARDBP TBL2 TCP1 TFAM TGM2 THRAP3 TIA1 TIAL1 TIMP3 TKT TMCO1 TMEM120A TMEM214 TMPO TNRC6A TNRC6B TOP1 TPI1 TPM4 TRIM25 TRIO TRIOBP TRIP12 TRMT6 TRO TSPO TUBB TXLNA U2AF1 U2AF2 UACA UBA52 UBAP2L UBTF UFL1 UPF1 UQCRC2 URB1 USH2A USP10 USP24 VAPA VIM VKORC1 WASF2 XRCC1 XRCC5 XRCC6 XRN1 YBX1 ZC3H15 ZC3H4 ZC3H7B ZC3HAV1 ZCCHC24 ZFR ZNF346 ZNF514 ZNFX1

Column: 12929_2022_858_MOESM9_ESM.xlsx-Upregulated_genes-Gene
Caption: promoter predicted by the JASPAR database; the obtained intersection contained 2 candidates, IRF1 and KLF**9**  Additional file 9: Table S3. IRF1 was identified as a transcription factor that regulated MRF expression
Genes (599): AAGAB ABCA1 ABCA6 ABCC3 ABHD17C ABHD5 ABI3BP ABL1 ACO1 ACOT1 ACOT2 ACSL1 ACSL4 ACSL5 ACTBL2 ACTL8 ADGRA3 ADGRB3 ADGRL4 ADM AHI1 AKAP12 AKR1C1 ALDH2 ALDOA ALDOC AMPD3 ANGPTL1 ANGPTL4 ANKRD22 ANTXR1 AOX1 APIP APLN AREG ARHGAP24 ARHGAP32 ARHGAP42 ARHGEF19 ARID3A ARSD ASCL2 ATP13A3 ATP2C1 B4GALT1 B4GALT5 B9D2 BCAP31 BCKDHA BDKRB1 BEST1 BEX1 BHLHE40 BICDL2 BID BIRC3 BMI1 BMP2 BMP6 BNIP3 BPGM BZW1 C11orf96 C1QTNF1 C1S C1orf115 C3 C8A CA12 CA2 CA9 CACNA2D3 CASD1 CAT CBLN2 CCDC177 CCDC183 CCDC32 CCDC69 CCDC71L CCDC81 CCL2 CCL20 CCL3 CCL7 CCL8 CCNG2 CD47 CD59 CD82 CEBPD CFAP69 CFB CFH CFLAR CH25H CHI3L2 CHMP1B CHN1 CHRNA9 CHST11 CHST7 CIMAP1B CLDN1 CNIH4 COL4A4 COL7A1 COMMD3 COQ10B COQ8B COXFA4L3 CPM CSF2 CSGALNACT1 CTNNB1 CTSC CTSS CXCL10 CXCL12 CXCL2 CXCL3 CXCL5 CXCL6 CXCL8 CYP1B1 CYP7B1 DAB1 DCBLD1 DCN DDIT4 DDR2 DDTL DDX41 DDX60 DEPP1 DGAT2 DGKI DHRS13 DHX58 DIO2 DIPK2A DNAJB9 DNAJC1 DNAJC3 DOCK4 DOK6 DPP4 DRAM1 DSG3 DUSP16 EFHC2 EGLN1 EGLN3 EGR2 ELL ELOVL2 ELOVL3 EMILIN2 EMP2 ENO1 ENO2 ENTPD5 ENTPD7 EPAS1 EPB41L4B ERAP1 EREG ERN1 ERO1B ESM1 F3 FADS1 FADS3 FAM110B FAM162A FAM174A FAM216A FAM234B FBXO32 FGF2 FIBIN FILIP1 FLRT2 FLVCR2 FMNL1 FMNL2 FNDC1 FOSL2 FOXO1 FOXP1 FPR1 FTH1 FYN G0S2 GABARAPL1 GALNT1 GALNT17 GANC GAPDH GAS1 GBE1 GBP2 GCH1 GCHFR GCKR GFPT2 GIMAP8 GLIS3 GLRX GLUD2 GNAI1 GNPTAB GORAB GPAM GPR108 GPR183 GPR68 GPR84 GRB14 GRIA3 GRK3 GRPEL1 GSAP H2BC12 H6PD HAS1 HAS2 HECW2 HEG1 HELZ2 HERC6 HIF1A HILPDA HOMEZ HS2ST1 HS3ST3A1 HS3ST3B1 HS6ST1 HSD11B1 HSPA13 HTR2A IBSP ICAM1 ID2 IDO1 IER3 IFI35 IFI44 IFI44L IFIH1 IFNGR1 IFT70A IGF1 IGFBP1 IGFBP4 IL11 IL18R1 IL18RAP IL1A IL1B IL1R1 IL23A IL26 IL33 IL6 IL7R IMP3 INHBA INSIG1 INSIG2 IPMK IPO5 IRAK2 IRAK3 IRF1 IRF2 IRF9 ITGA1 ITGB8 ITK ITPR2 JAK2 JAK3 JMJD6 JUNB KCNE5 KIFC3 KLF17 KLF9 KREMEN1 KRT23 KRT7 KSR1 KYNU LAP3 LBP LGALS8 LHFPL2 LHFPL6 LIF LIMS4 LIPK LIPM LIPN LMCD1 LMNTD2 LMO4 LPAR1 LPL LRIG1 LRMDA LRP1B MAFB MAN1A1 MAP2K1 MAP3K5 MAP3K8 MARS2 MB21D2 MCC MCTP1 MCTP2 MEIS1 METRNL MLKL MMD MME MMP10 MMP12 MMP13 MMP3 MMP7 MOXD1 MREG MRGPRX3 MRPL33 MSANTD3-TMEFF1 MSC MT1X MTFP1 MTHFD2L MX1 MX2 MXI1 MXRA7 NAMPT NCOA4 NCOA7 NDP NECTIN2 NEFL NEXMIF NFKB1 NFKBIA NFKBIE NFKBIZ NKX3-1 NNMT NOCT NPAS2 NRK NTN1 NUS1 NXT2 OAS1 OAS2 OASL ORM1 ORMDL1 OSTM1 PALM2AKAP2 PANX1 PAPPA PARP14 PCSK1 PDCD5 PDE4B PDE4D PDE7B PDK1 PDK3 PDLIM4 PDXP PDZK1IP1 PDZRN3 PECAM1 PF4V1 PFDN6 PFKP PHC2 PID1 PIGA PIK3CD PIM2 PIM3 PLA2G4A PLAU PLD1 PLOD2 PLSCR1 PLXNA4 PLXNC1 PMCH PNLIPRP3 PNRC1 PPARGC1A PPIF PPP1R14C PRDM1 PREX1 PRICKLE2 PRKAR2B PRKCH PSD4 PSMA1 PSMA2 PSMB10 PSME2 PSTPIP2 PTBP2 PTGES PTGS2 PTP4A1 QPCT QSOX1 QSOX2 RAB20 RAB27B RAB38 RARRES1 RASD1 RASSF10 RASSF4 RASSF8 RBBP8 RBM47 RCAN1 RCL1 RDH11 RELB RELL1 RERG RGS18 RGS2 RGS3 RHCG RIGI RILP RILPL2 RNF113A RNF144B RNLS ROBO1 RORA ROS1 RPL39 RRM2B RRN3 RSAD2 RSPO3 RTTN S1PR3 SAA1 SAA2 SAMHD1 SAMSN1 SAMTOR SBNO2 SCARA5 SCARB1 SDC4 SDCBP SDK1 SELENOK SELENOM SEMA5A SERPINA3 SERPINB4 SERPINB8 SFRP1 SH3PXD2B SHB SIK2 SINHCAF SLC11A2 SLC16A6 SLC18B1 SLC19A2 SLC19A3 SLC22A2 SLC22A3 SLC22A4 SLC25A28 SLC25A37 SLC27A2 SLC2A1 SLC2A6 SLC30A1 SLC35F1 SLC35F2 SLC35G2 SLC38A8 SLC39A10 SLC39A14 SLC39A8 SLC39A9 SLC43A3 SLC44A1 SLC5A6 SLC7A2 SLCO3A1 SMIM3 SMPD2 SNAP25 SNAPC1 SNX24 SOCS3 SOD2 SOWAHD SPTSSA SSB STAMBPL1 STAT1 STAT2 STAT4 STC1 STC2 STEAP1 STEAP2 STEAP4 STON1-GTF2A1L STOX2 STRIP2 SUSD6 SYNGR2 TAP1 TBC1D9 TCAF2 TCIM TECTB TF TFRC TGFBRAP1 TGIF1 TIFA TLCD1 TLL1 TMED1 TMEM132A TMEM132B TMEM164 TMEM178B TMEM38B TMEM45A TMEM63B TMEM87A TMX4 TNFAIP2 TNFAIP3 TNFAIP6 TNFRSF11B TNFRSF1B TNFRSF21 TNFRSF9 TNFSF10 TNIP3 TPBG TPI1 TPRA1 TPST1 TRANK1 TRPA1 TRPS1 TSTD3P TWIST2 TYMP TYRP1 UBD UGCG UGP2 UNC119 USP18 VMO1 VNN1 VTN WASF3 WDR86 WNT5A ZBTB26 ZC3H12A ZC3H12C ZMAT4 ZNF395 ZNF470 ZNF638 ZNF697 ZNF808 ZNRF2 ZSWIM5

Column: 12929_2022_858_MOESM9_ESM.xlsx-Predicted_transcription_factors-Name
Genes (25): ATF4 CTCF GRHL2 HNF1A HNF1B HOXC13 IRF1 KLF2 KLF4 KLF6 KLF9 MAX MGA NFYA OTX2 POU2F2 POU4F1 POU4F2 POU4F3 SP2 SPIB TFDP1 ZNF135 ZNF384 ZNF460
